Source: Rummagene, which extracts columns of genes from supplementary tables. Genes are given as human symbols even where the study used another organism, and not in the table's order.

Genes (8): GAPDH, GPX1, KEAP1, NFE2L2, NQO1, SNAI1, SQSTM1, TFEB
Column: CAC2-42-716-s001.xlsx-Table_S4-Supplementary_Table_S4_List_of_qRT-PCR_primer_sequences
Caption: HCC461, Calu‐1, NCI‐H1373 and HCC1171 used in this study are described in Supplementary Table **S1**  Tables S1‐S4  Click here for additional data file

Paper: PMC9395322
